Gene lists read by software from the paper's tables and supplementary files (Rummagene). Names were converted to human gene symbols, whatever the organism studied; row order is not kept.

Genes (1908): TENT5B RBBP9 SUSD4 TMEM260 ZNF626 ALOX15B ITGB4 DUS4L AUTS2 SNAI1 SCFD1 JUP CDC123 MEF2C CYP27A1 PDHX GDA MAP2K1 STXBP5 CYFIP2 UBE2T PGPEP1L SH2B2 RAPGEF1 SNRK RASSF5 TSPO GLCE CDH26 SLX4IP HCAR1 MCM5 GLIS3 PC OXCT1 SARDH DEDD2 CIMIP1 LOC400499 ARHGAP44 ZIM2 TPK1 ABCG2 FSTL4 TFRC PKHD1 DST CACNA2D3 ZFP36L1 RABEP1 MLLT10 TM4SF4 GCLC JAKMIP1 ANXA10 HHIP PRRT1B PRDM14 ANXA4 SLC4A10 SLC16A14 DENND1C ZBTB8B FNIP1 SHH TMEM120B GARRE1 PCMTD1 ADCY7 PPP1R2B KHDRBS3 LRATD2 NBPF12 FOXL1 PCMTD2 IZUMO3 MACROH2A1 TIMELESS RFLNA TLR5 AFG2A VAV1 TFAP2E LDHD SNRPN TRABD2B VRK2 ZNF787 BAAT PUS10 SULT1C4 IGSF8 SORBS2 RMI2 TSPAN9 TYRP1 B3GNT2 PIMREG ADORA2A USPL1 PMEPA1 DNMT3A STARD13 SHLD1 NARS2 GPT2 SLC35B3 MDGA2 MMP10 DEF6 POC1B-GALNT4 SCAMP5 TMEM87B TRIM56 TEK NIBAN1 VPS4B PRR18 LCORL SPP2 NOL4 SLC2A7 CHD5 ANXA3 LHPP PYGL SOX2 TMTC3 ZBTB10 ANO6 MMRN1 NKX2-8 NAA30 SULF2 FOXC1 TACC1 UBR4 CALCRL TRIB1 GOT2 PLA2G12B PCDH7 RALGAPA2 SPDEF PPP6R3 CCDC190 LRRTM3 GATA3 ASB1 ADAMDEC1 IQGAP2 TMEM132B NDNF ATP5MC3 CCDC74A SLC7A11 PTGS2 EIPR1 FASN ANXA6 GGA1 EPHB6 HIP1R TPM1 SIRAL2 PTPRF TSPAN4 ARGLU1 RAB27B ACTN1 OSBP2 MT1G EPHA3 GRM5 ADAMTS15 BMPR1B ASB16 RMND1 CMTM4 SLC22A3 HERC5 PICALM SOX13 SLC39A10 SLC9D1 NRXN3 TMEM45A TACC2 PLCH1 SPATC1L ITPRIP NXPH3 GLYATL1 LBX1 NFKBIZ CD82 NDFIP1 GATA4 SIPA1L2 PCDH18 HOXB6 PPM1L UGT8 EGLN3 ARFGAP3 WFDC3 TEX29 PLAT PCSK6 BLTP1 KDR REV1 ACKR2 AGTPBP1 NHLRC2 LENG1 DBNDD2 H2BC18 DNAJB1 CLEC16A CDK7 MTHFD2L ZHX2 SHCBP1L PTK7 NCOR2 DCC CAV2 NACA STK3 LIX1 C19orf81 CNIH3 HS6ST1 ERGIC1 NSMCE2 CAMK1D RAB20 ADAMTS14 CKAP4 IFNA2 MLC1 ZNF831 PGR FREM2 PJA2 SDR42E1 ATP6V1D PRKAR2B KLHL42 LMTK2 TIPE3 ZMAT5 CCDC42 PMAIP1 ST3GAL4 GHSR INSL3 CDH20 SGPP2 EFNB2 CCDC170 MTAP GLI2 ONECUT3 MCM10 SLC30A8 GPNMB LUZP2 CELF3 PRDM5 NFIL3 KPNA5 BCL10 WASHC3 PSMD1 KBTBD8 TUSC1 MBOAT2 LAMA3 PAF1 TEKT3 VPS37B GLTP FAM180A PTPN13 BCL11A ARMC9 NR5A2 HSD17B4 CFAP92 ANXA13 FAM20A CMBL PACRG GNG4 EFCAB14 ELAPOR1 RBM11 HPS4 ETNK2 ZNF273 TPM3 DCPH1 FAM43A CENPS-CORT KCTD3 AK9 KIAA0319 SLCO4C1 MGST1 POU1F1 GRK4 ATPSCKMT SH3PXD2A HIVEP3 PROSER1 EFR3B NDUFA10 WBP1L FBXO32 KLHL1 IL40 CYB561 LRP5 IFI16 CCDC82 SPAG1 SORD SLC14A2 CDC50B CYP2F1 SEMA4F MYBPC3 UBC RPA3 HMCN1 PLG INSYN2A CCT5 HMHB1 NCOA2 KIF3C EVA1A TMCO4 INKA2 YWHAQ DCLK2 RCOR2 AGO2 OVCH1 WDR45B EXOC6B MPP2 ARFGAP2 RASAL1 ZBTB41 SPC25 GEM S100A2 RALGPS1 PPP2R5C NCALD TXNRD2 DNAJB12 TNFRSF19 BARX2 ALX1 CASP5 CDH8 SMIM29 EPPK1 C1QBP NUAK2 SEPHS2 TMEM120A UNC13D PPARD PUM2 MUC5B KCNJ6 TMEM92 FRMD3 SIPA1L1 CYP27C1 LRRC3B HOXB13 PLOD2 LMF1 KCNK5 MYL12B GPR156 LSM4 PHLDA3 ACTR8 DAB1 MUC19 MMP17 PXDN SPATS2L CD70 TMEM101 NDUFV2 CHST10 DMRT2 ROR1 RAB39A GATAD2B TPSAB1 HTR1E ABCG5 PALM PDE4D PPP1R9A SLC6A5 CDH12 PIP4K2A OR2D2 B4GALNT3 PPCDC MARVELD1 VPS41 OXTR ZYG11A ELAVL4 DYNLL1 GBP7 IL1RN SLC36A4 MAST4 CASQ2 CCDC54 SNX29 PIWIL1 CDIP1 UBIAD1 ITPRID2 HCN1 CECR2 NRG3 KRTAP26-1 CTNND2 ATXN1 MATCAP2 PKIG ACSF3 DOC2B ITGA2 ACO1 OR5AK2 IRF6 C1QTNF3 EID3 CCDC88B AFAP1L2 HIGD1A MAVS ACOX2 FNTB ANKRD13A SETD9 CISH DNAH9 KRTAP5-11 SMLR1 SPRED2 CA8 EFNA5 PDE8A CABLES1 GAL3ST1 CCDC3 RASSF2 NKAIN3 ASTN2 ACTL7B CACUL1 GASK1A ARID1B YJU2B JAG1 WASF3 RPH3A RPAP1 CERKL EMILIN3 NDUFB4 FSIP1 PNPLA6 PPP4R1 STON2 BCKDHB SIX1 SLC19A2 DENND1B NMNAT3 DCLK1 PPP6C UBE3A LPIN2 TLE3 MCFD2 GRIA4 CIRSR ANXA2R EXOC6 PHKB NPY LPCAT1 NTRK2 UBAC1 TMTC1 NMBR CRNN MAST2 NTAN1 CKMT2 SNTG1 PEBP1 FAM13A ELAC2 CBLN2 ASAP2 MAP9 UPB1 RHOU PPP1R14D CIART GML AMZ1 RREB1 NOTCH2NLB SEPTIN10 DUSP10 SLMAP ADGRL2 HNRNPU AFF3 TTC23L ASGR1 GABRP CBX1 SCN10A TTC29 MAIP1 RAB12 SP3 STMND1 MCC CEP43 ZNF397 CLXN FZD8 RAB32 ASGR2 ZNF606 KCTD1 KRT5 DLX3 HHIPL2 CNTNAP5 ROBO1 RTTN CCSER2 LRRC66 PTGR3 MNDA ABR WFDC2 TPP1 KAT6B RBFOX2 MC5R SAP18 ALPG CTBP2 RASL11A PARD3B SLC6A20 RAB11FIP2 LRRFIP1 ZZZ3 PHF14 PREP BATF3 KCTD2 ZNF507 ACKR3 PRKG1 ZNF43 PPP1R14C IRS1 SPNS3 PDGFRA CLIC5 PLXNA2 SPEF1 FNDC3B ZSWIM3 MFSD1 PCDHA12 ANKFY1 OPRK1 YTHDF1 CWC22 TMEM252 DDC MRPL27 GLIS2 GPR161 PRAC2 GOLGA8B ARHGEF28 WNT11 CELA3A PCCB CDYL NCKAP5 LOC728392 FAM20B DCAKD THRSP CFAP73 RPA1 OCLN SLC9A8 RBP2 MSX2 NOSTRIN CCNE1 NEDD4L SCAMP2 TAF3 LOC102724197 CLSTN2 NFIB LEPROT NGLY1 KY CMKLR1 CNTN2 LRRFIP2 JARID2 TSEN15 AMER3 SNTN CTSE KCNK1 SFSWAP SRD5A1 IFNL2 ADSL PROX1 DIPK2A SIK3 LGALS9 KIF25 MSRB2 RECQL4 MKKS TMEM204 TC2N CREG2 UNK MED13 THNSL2 HMOX1 NSUN2 ROBO2 RETREG1 OR5M11 SLC4A4 NHSL1 CHD9 SYNJ2 IGFALS UBALD2 VXN DNAJB6 MTPN SEPHS1 SERPINF1 TIGIT SOX14 SAMD5 SYNE2 P2RX7 MYOC SFXN5 MDFIC2 SPDL1 BST1 LYZL2 NXPE1 KCNK10 PLPP5 HPF1 ISL1 OLFM4 CAPN8 MMS19 OR6V1 ANXA5 CCDC50 OR51G2 CADM1 TMEM229B GRAMD2B FOXJ2 SRFBP1 PHLDB2 CNGA3 NTF3 DNMBP CDK3 MICAL3 GALNT13 MRPL14 ECT2 NAV1 NUMA1 FLNB TP53BP2 CCL25 MTG2 NCAPG2 RILP CHAF1B NCK2 GRIN2B ZMIZ1 NTN1 VDR RABGGTA ERVFRD-1 IL22 RNF187 PARVA WDR25 SIK2 LOX KIF12 WASHC2A TFCP2 PDE7B MYH4 SPNS2 PFKP FSTL1 SLITRK1 ARHGEF3 GBP1 ZNF493 IVD COLEC11 SMYD3 TLDC2 GNPDA2 TOP1MT SLC27A6 GLUL C1orf198 ARHGAP17 CRYBG1 PHACTR1 CRYBB3 PRNP RASL11B MESD CD34 HDGFL3 SLC34A2 INSL4 FLT3 BTNL9 POM121L12 LCP1 CRACD SETMAR TBX18 CAPG CAPS GPRIN3 FMN1 MSLN OTUD7A FAM174B TXLNB STAT6 NFATC2 MRPL38 B3GNT5 GBX2 HERPUD1 PCOLCE2 GABRA1 IL24 DNMT1 PRICKLE2 CLIP2 PKDCC KIAA1671 TMED7-TICAM2 BRI3 CBFB BLNK XIRP2 KIF6 AARD KCTD14 MAP2 HEMK2 SLC27A2 MGST2 DMRT3 PSAT1 UCP1 RFC3 TCAF2 SNX10 C17orf67 KANK1 DAP FMN2 ANKRD33B PIK3R1 SRC SLC25A4 SRSF8 NBEA KCNIP1 CD46 ANGPT1 WNT9A ANO1 EIF4EBP1 RNF220 ICA1 SLIT2 DNAJC5 MPHOSPH6 BTBD3 JAKMIP2 VILL ADGRG6 CLDN14 RHOD DRD1 TEAD1 DEPTOR DAB2IP KIDINS220 FUT8 FAN1 SPATA6L CDS2 RIMS1 STXBP5L LMX1A ARHGAP25 PPP2R3A TENT5C LAMB3 ACSS3 TDRD15 RPS6KA2 PI15 MYO3A NUP210 CRB1 WASF2 NECTIN4 ANGPTL2 LZTS1 GABRB2 NAP1L4 EIF2AK4 RAB6D CCBE1 SNRPE TMEM131 DOCK10 ASIC2 SNRPD3 TXNIP AGMO BAZ1B TBC1D20 UNC93B1 PLA2G2D ZNF385D SFMBT2 ACOT13 C1orf116 LTF ENTREP1 TOMM40 DROSHA CENPK TMEM242 KCNJ9 HAS2 CES3 JADE1 TTYH3 ZNF329 SH3GL2 BTBD1 TRUB1 CD164 YWHAE TSEN2 ATP4B CYYR1 PDCD6 SPTLC3 RAP2A GCNT4 QRFPR CTSC ISL2 DNAH12 TXNDC8 RBFOX1 NTRK3 CYRIB ZRANB1 CACNA1H PDIA6 HYDIN ITPA CASTOR1 HEPHL1 CEBPD SLC22A16 MGAT3 TMEM72 SCGB1A1 WWOX CLEC18B RAB3GAP2 GPIHBP1 IRX1 HROB GNPDA1 PTPRT AQP1 ADAMTSL1 TTC6 SYT4 UTP20 P2RY1 MTCL1 PYDC2 STK39 PEG3 TRIM36 HSPB3 C9orf72 RADIL SRSF7 VAC14 TRIO RPL37A PAG1 C16orf82 PDZD2 KBTBD11 CSDE1 PAPPA2 ABTB2 NXT1 BLVRA HSPA1L GPR27 SPATA31D1 ADRB2 BRPF3 RAD51B KBTBD12 HDAC7 SYVN1 LAMC2 SGIP1 LRRC70 FHIT SLC9C2 TAFA5 ALOX5AP TBC1D1 ZNF281 B3GALT5 SLC1A7 VIPR1 SAXO1 GPR15LG GUCD1 PFKFB3 SULF1 GJA5 HNF4G MAP7 TRPS1 CELF4 ALDH1L2 SP4 CD55 QSOX1 PGAP1 MOCS1 PDZRN4 MTSS1 ARHGAP32 SIM1 RHBDL1 ZMYND10 GSK3B PPP1R2 DOCK9 FGFBP3 RGS13 CTPS1 SDC1 C19orf53 WAPL MYEOV COL9A3 DKK2 VGLL4 LONRF2 EIF3J HSPA12B LZTS3 GCNT3 DEFB131A ADRA1A EPAS1 RPH3AL FGFR2 SCCPDH VAV3 UNC5D SDK1 POLR2J HS3ST1 ZBTB7C PGBD5 THRB FOXP2 GHR TSPAN8 MLH1 KCNIP4 MAP1LC3A DENND2C ONECUT2 MTFP1 PPP2R2A PLCB4 ARK2C KCNMA1 PTPRM THSD4 SLCO3A1 NDUFB9 ALAS1 FSCB BTRC CDH11 DYNC1LI1 ARB2A SEMA3F PYDC1 STON1 CACNA2D2 TARP GALNT17 ZNF518B ATP1A1 GP5 TMEM106B IGF1 NAT10 OR2T11 MN1 RGS18 RHOF LHX6 LYZL4 OSBPL1A VANGL1 ZNF423 SUN2 AGA SLC6A15 B3GALNT1 PARD6B DTX1 IPO5 EDEM3 AP3M2 PEF1 OLFM3 C1QTNF7 ABL2 MYO18B SERBP1 AVL9 KIAA0040 DOK1 CREB3L2 ARNT2 EXOC5 PDIK1L NEBL SULT1A1 MTNR1A C1orf21 NANOG RASD1 ESR1 ZBTB20 SNORC HSD17B2 ETV1 FAM81B GABRG2 UBOX5 CNMD SORBS1 NEDD1 LGALS3 KCNJ16 MAP1S TIMP4 TRAPPC9 SMG1 TRAF6 ARHGAP22 NKX1-2 CA14 KLF4 ZNF75A BEND5 ZBTB38 DERL1 CCDC192 USH1C HTR4 GCFC2 SREBF1 KICS2 SLC25A37 SAV1 C1orf105 EBF3 SYK GABRA2 BCL2 SPHKAP PCP4 SH3BP4 TAS2R38 GPR31 HYCC1 SDCBP2 CREB5 ADARB2 DISP1 ANKFN1 ACOT1 CBR4 ZMIZ2 CNST MTNR1B TPRG1 SYNGR1 ZNF836 ATP1A4 SLFN5 GATB CDH6 TMEM18 CD300LF LDHAL6B FUT9 DEFB1 MGAM2 IRF8 LYN EN2 SLC17A2 RASGEF1B DACT2 ATP6V0C IRF2BP1 THBS1 MUC3A CCDC14 ZMYND8 AIFM2 CCSER1 CPNE5 LRP12 SIM2 TYW2 CYP4F11 BRINP2 SLC38A10 ATP2B2 NDUFB6 PTP4A1 NAGS ZNF616 DDI2 KLK3 AGR3 SLC24A3 TNIK ATXN2 SOWAHB MB CNTN4 NAT16 EBF2 TMEM275 PTPRS TNFSF12-TNFSF13 HSP90AA1 RHBDD1 ZG16B GOLPH3L TGFBI SHCBP1 DYNLT1 PSMG4 ATF1 GRK3 RIMKLB NT5M CCDC93 JCAD VIT RBBP8 STK17A MATN2 INSYN2B COX18 AOAH HIF3A CDKN3 PDLIM5 PDZK1 BRINP1 SMARCA2 KCNMB4 ZNF525 SAMTOR CDKN2AIP ALPP TGIF1 TBX3 MYO7A HSPB1 USP43 SPAG9 MXRA7 PLAC8 YWHAZ NEFM TARS1 TSBP1 KRTAP7-1 CFAP69 DUSP4 SHISA6 TRPM3 LRRN3 SIGLEC15 TPBG SRF MYOM2 ACSBG1 TMEM186 GDPD4 KCNK9 PRDX5 ACSL5 CKAP2L SSBP2 DOK7 MAP3K20 THAP4 C7orf33 LAMP1 ZNF134 FGF2 RNF121 CCR6 HDAC9 IFI44 SLC47A1 TNFSF10 SLC29A2 PPP3R1 CLEC3A ASAP1 FOXK2 SELENOP PTCHD4 FOXN3 IPCEF1 PLD1 SIRPD TRPV6 TFAP2A EPHA7 FAM217B TMEM265 JMJD1C IRF2 EIF5B FBH1 ZNF85 CEACAM3 GORAB CMTM8 CNDP1 EIF4E2 BTBD16 NAV2 KIF1A SATB2 SMIM38 TMEM50A SCAP RGS2 TCF4 TMPRSS2 LYNX1 RAB3C IGFBP3 EMB SAXO6 DNALI1 TMEM17 DIO2 CRYL1 RTKN2 PAFAH2 SORCS1 CPXM1 POU3F3 MYOM1 GFOD1 ZNF862 LHX2 FNBP1 RUNX2 CD180 GPR157 PMP22 CCDC185 ELAPOR2 AVPR1A RARA GPR150 SURF4 IL38 PDE10A LSM14B POTEC ABCC1 RPEL1 ZNF665 TRIM9 SLC4A11 TPCN1 SGCA FAT1 B3GNT3 NDRG1 LAMC1 RNF24 MGME1 FERMT2 SYNE1 DNAJC5B TPPP3 GABRB1 RIN2 RRBP1 WNT9B GNA14 GRB14 DEUP1 SPATA6 ERCC4 SCLY C4orf36 CTNNB1 SLC16A9 CYP4B1 SLC37A3 MTHFS PDC ZNF620 EXD3 CX3CL1 DMAC1 GCM1 SMNDC1 MTF2 EPM2A RRP7A PDE1C INPP5A ADCY9 SLC16A7 FAM181B SNX32 SKAP1 CLGN CALHM6 IL20 ADGB SPTSSB LRRCC1 BMF TPSG1 KIF4B ZNF563 SULT1C2 EIF5A2 RAG1 SPOCK3 ENPP3 FRY TPCN2 INPP5F TRIT1 ACAD10 GP2 ME1 ANXA1 RASD2 GCSAML ASAP3 PEBP4 WNT7B TRAF3IP2 COMMD8 SERTAD4 USP3 RHBDD2 FCRL3 RALB FCRL2 C8orf74 ARHGDIB UGT2B17 SIAH1 IL17REL SCAND3 CDRT15L2 EMP1 DAPK1 KDM4C LMO1 PCBP3 OSBPL9 GLRB PRUNE2 ZFPM2 TRIM29 BOD1 MBTPS1 SCRT2 SPATA16 AASS PDIA5 CDSN LINC02210-CRHR1 ATF7 SLC32A1 LIMK2 SHB EPB41L3 VLDLR SGSM2 FREM1 BCL2L11 COLEC10 NME5 CLNK TRAK1 NRXN1 SIPA1L3 PELO GLYR1 TACR1 CALML4 RAP1B EXT1 GDPD5 USP2 TMEM178A PPARGC1A OCA2 MAPK8 CYB5R3 MAP1B GLRX3 CNTNAP2 BANF2 FAM8A1 LITAF ZNF331 HEG1 MAP2K4 ZCCHC8 SH3RF2 PACSIN2 PARP8 FBXO33 DNAJA2 ATP13A4 MYO16 PRCP MSANTD3 SYNPR UGT2B7 GALNT2 TBC1D9 RNF20 RPUSD2 MOK LHFPL2 PTPRK TRPM4 MC3R DDX50 LRATD1 CPAMD8 SPRYD7 ARL15 PSMC2 OCIAD2 KRABD3 TENM2 NAPG UGP2 KRT6B CABP7 TNFRSF11B PRRG4 PANK3 ARFGEF2 CNPY3-GNMT POMGNT2 COX5A MGAM SVEP1 BCAR1 SGCD RGS5 PCSK1 GPRC5B LRIG3 SLC45A1 P4HTM SOCS1 QKI ABCA6 VSTM5 LMX1B COMP CHSY3 C14orf39 TBC1D4 ANK1 HAL AFDN TDRD3 ATXN7L3B KIAA1549 KDM6B VANGL2 SASH1 TOB1 PON3 CYP4X1 ASCC3 BRINP3 CBLN1 GRB10 CDR2L B4GALT4 BRD9 LIMCH1 TACR2 HSF2 RIIAD1 SLC35B1 TMEM181 SIRPA WWTR1 ZNF138 MLEC STAT5A GGTLC2 ALG10 GNAQ NEURL1B PRKCD HHAT NOVA1 ARL4A TRAF3IP3 STX2 KDELR2 BTAF1 SRPK1 MMP13 ATXN2L DSTN ARHGEF15 LMO7 IPO8 TMEM154 DYNLRB2 QDPR RMDN2 SMCO4 KCNJ15 SPICE1 MYH10 BFSP1 LMAN2L FAM234B ABI3BP HMGCS2 KCTD10 SLC23A2 NPAS3 PRRC2B SAMD3 SLC60A2 DFFB DGKG RFK NTAQ1 EN1 SMOX TBC1D32 SEC61G BTNL2 NDUFAF6 ZSCAN31 UBE2E1 RGS4 CDCA4 TMC1 LRCH3 SLC38A4 STAT3 BHLHA15 DCTN6 CNTF PCSK5 TRMT9B MRPS18A UPP2 TSPAN12 POLR3A RAPGEF5 TRPV5 TFCP2L1 USP7 GAS7 PTPRR KLHL11 SLC26A3 ACTR6 TCF3 FAM120AOS PPIAL4C IQCM PCDH9 GPX6 XPA TRIOBP NYAP2 DUSP14 GREM2 MUC12 UCK2 NAA20 IL12RB2 KHDRBS2 EZH2 PTGER4 MLF1 MALL GADD45A GPM6A POMK MAN1A1 RGS12 PPP1R12A EIF4E3 STEAP4 WSCD2 NQO2 H3-3A FAM124A GPC5 UBN2 LIPG LTBP1 SLC25A38 RALGAPA1 TBC1D30 KLF11 CDKN1B LIAT1 SLC22A31 CAMK1G FST MYO1D MRTFB COBL IFNA6 ESRRG PER1 ERC2 RABL3 RAD21L1 NOP56 KCNE4 RASSF9 RAI14 TNRC18 GALNT5 TP63 RTN4RL1 CTC1 ATOH1 NRAS H3C13 RAP1GAP CD96 FBXO48 NUP93 MUC20 TNFSF15 ITPR2 ARHGAP21 KRT39 RPTN CFHR2 LNX1 GJD4 ADAM28 CYB561A3 GGN C11orf58 BEGAIN PPARGC1B ARHGAP5 MYL4 SACK1B CDC42EP3 SLC45A3 GTSF1L WDPCP CPM UFL1 PRKCI IL18 HSPH1 PAX5 LPIN3 IGFBP2 HDGFL1 RUBCNL STEAP1B WDR27 PHGDH ST6GAL2 RXFP1 ZNF750 SLC39A6 TRNP1 SPOPL DMRTA1 HS3ST5 ZNF706 ATP8B1 ATP6V1G1 SEC11C PDE3B RUFY2 PCDH15 MME SQOR ATAD2B GPD2 INHA ITGA6 GPAT2 SLC26A7 ENDOD1 HNRNPD AKR1E2 ATG14 LYPD6B PBX1 PLEKHA6 THBD TTYH1 NOD1 PRKCE CDCA7 CAMTA1 VAT1L NRIP1 HKDC1 ADAMTS1 ARID5B NXPE2 NAAA ACVR1 VSTM2A PLXNA1 ZNF579 DOK6 FYB2 FAT4 FGF7 ABCC11 GMCL1 ATP6V1C2 ZNF704 RFX4 RCSD1 NUDCD1 LARGE1 TSPAN11 EHD3 COL27A1 VMP1 PCNT DTWD1 EXPH5 KIF16B PDZRN3 ADAMTS9 GBA3 ARHGEF26 GNG12 DNAJC1 CMTR1 RHOBTB1 PIM3 PTGER2 ZNF621 SLC17A5 LRIG1 SCRN1 DAOA MESP1 PRSS55 RAD51AP2 TRPV4 MTMR12 NCBP3 ETHE1 RASEF EHF UBE2D2 RBM38 PCDHGC3 SOCS6 UHRF1 GLDN EPHA10 SPSB1 CAAP1 MYEF2 GREB1L POFUT1 DOCK3 MUC15 TNR OTP SLC1A1 NLGN1 IGDCC3 KCNK3 KCNMB2 METAP1D EEPD1 CTHRC1 LINGO2 PNPT1 MAMDC2 PSMD7
Column: 12885_2021_8362_MOESM1_ESM.xlsx-TableS2-Unnamed_6
Caption: of 404 tumour samples (across 23 cancer types) with genome-wide chromatin accessibility data (ATAC-seq) [**1**]  Additional file 1: Table S1. TCGA samples with TP53 mutation status. Table S2. The annotated significant differentially accessibility peaks identified in breast and colon cancers. Table S3. Enrichment of CNA events in different distance bins. Tabel S4. Results of TF motif enrichment analysis (related to Fig. 2a-d). Table S5. Enrichment of non-B-form DNA structure in differentially accessible peaks. Table S6. Results from differential gene expression analysis between mutant and wild-type p53 tumours. Table S7. Summary gene list from the differential accessibility, differential expression, and overlap of both

Genes (404): KLF16 POU3F3 ZNF384 ZNF410 SNAI2 ELK4 FOSL2 PAX4 PDX1 GSX1 PAX1 PITX3 POU3F2 STAT1 IRF2 ETV3 ASCL1 FOXC1 ZIC1 SREBF2 NFIL3 SRY HOXC13 RELA TFAP2C MAFF HSF1 GRHL2 TP53 HIF1A PBX3 UNCX IRF9 RELB TGIF2 IRF5 MNT HOXA5 NRL ZBTB7A KLF4 LMX1A EN2 CDX2 MEIS2 EGR2 TFDP1 ONECUT3 ZBTB33 HOXB3 POU4F1 TBX5 E2F7 RORC FLI1 EMX1 SOX21 POU1F1 BCL6B GLI2 CEBPB HMBOX1 MSC CLOCK ELF3 VSX2 IRF7 HOXB2 SP2 SPIC RFX5 RAX2 EVX2 ELF4 NKX2-3 SOX4 YY1 FIGLA TEF KLF9 POU3F4 FOXI1 OTX1 ZIC4 ZBTB7C ESX1 RFX4 MEF2A VSX1 BHLHE40 E2F1 ISL2 FOXC2 MYCN POU2F2 USF1 RUNX1 NKX6-1 NFAT5 GLIS2 TCF7L2 CEBPA ELK3 FOXP1 FOXH1 SP4 ETV1 HOXD13 FOXD2 EVX1 ISX ZSCAN4 TBP NFATC3 USF2 NRF1 NR2C2 MYC LMX1B GATA2 VAX1 SREBF1 MAX HNF4G HES7 GCM1 CTCF CEBPE KLF5 LHX9 NR2F1 TBX21 ZBED1 OTX2 CENPB TBX4 PRDM1 NEUROD2 MLX KLF14 NR3C1 LHX6 RUNX2 TFAP4 HLF MSX1 RAX BHLHE23 VENTX LEF1 ZBTB18 PROP1 NFKB2 REL SHOX TBX19 DUX4 CREB1 RORA PBX1 HLTF NKX2-8 IRF8 TWIST1 ETV6 LIN54 E2F3 FEV SP8 NOTO FOSL1 CEBPD TFCP2 ESR2 PLAG1 E2F2 PHOX2A HNF1A GSX2 FOXB1 TEAD4 POU3F1 INSM1 MSX2 MYBL1 NKX6-2 POU6F1 NFIC MEF2B SCRT2 CREB3L1 GATA5 BATF3 LBX1 TEAD1 TBX2 VDR TCF3 NFIA FOXP3 ETV5 CEBPG FOXK2 IRF4 POU4F2 RUNX3 SCRT1 RXRG GATA3 SIX2 HSF2 JUND BHLHE41 OLIG1 ESR1 ERF GRHL1 ID4 FOXA1 BARX1 BACH2 POU4F3 KLF13 EGR3 HINFP OLIG2 PBX2 JDP2 NFE2 TBX20 SOX13 HEY1 TP63 XBP1 EHF YY2 BARHL2 EGR4 NR1H4 FOXP2 MYF6 ERG MEIS1 TFAP2A NEUROD1 CREB3 MEF2C BSX REST RHOXF1 DBP FOXG1 HOXA10 E2F8 POU2F1 SMAD3 PAX5 PRRX1 JUN NFATC2 GMEB2 ATF4 ZIC3 MXI1 IRF3 TFE3 HESX1 RFX3 MAFG NEUROG2 ZEB1 NHLH1 FOXD1 DUXA RBPJ TEAD2 IRF1 CDX1 NFYA POU5F1B MNX1 ETS1 EOMES LHX2 GLIS3 MTF1 TFAP2B MITF TCF7L1 FOXO6 SOX8 VAX2 TCF4 EMX2 ESRRB ONECUT1 HOXC12 MIXL1 HEY2 ZNF24 RORB SOX10 NR4A2 OLIG3 CUX2 NR2F2 DLX6 TP73 GLIS1 ELF1 TFEC MAFK CUX1 PPARG LBX2 GBX1 SPI1 MEOX2 E2F4 HOXB13 STAT3 MEOX1 HNF1B PAX9 BHLHE22 NR3C2 HOXD12 PROX1 HOXD11 ELK1 HOXC11 E2F6 THAP1 ZNF740 TBX1 GCM2 POU6F2 NFYB FOS POU5F1 NFATC1 GSC NKX3-2 PKNOX1 TBX15 FOXO4 FOXF2 FOXL1 ZNF263 ETV4 NFIX HIC2 PKNOX2 HOXA2 MGA SOX9 SPIB MYB CTCFL ETV2 SIX1 TGIF1 NFKB1 TFEB MEIS3 ZBTB7B ATF7 HOXA13 SOX15 ZNF143 PAX3 GATA6 HOXC10 SP1 NR4A1 SP3 RFX2 GSC2 ZNF282 SRF EBF1 HES5 EGR1 ALX3 FOXO3 EN1 JUNB FOXK1 DMRT3 TEAD3 MLXIPL TBR1 RREB1 HSF4 MEF2D MYBL2 GBX2 SPDEF RXRB RARA ELF5 TBXT ONECUT2 PAX7
Column: 12885_2021_8362_MOESM1_ESM.xlsx-TableS4-Table_S4_Results_of_TF_motif_enrichment_analysis_related_to_Figure_2A-D; 12885_2021_8362_MOESM1_ESM.xlsx-TableS4-Unnamed_7; 12885_2021_8362_MOESM1_ESM.xlsx-TableS4-Unnamed_14; 12885_2021_8362_MOESM1_ESM.xlsx-TableS4-Unnamed_21

Paper: PMC8180165
